Paper: PMC5501989
Source: Rummagene, which extracts columns of genes from supplementary tables. Genes are given as human symbols even where the study used another organism, and not in the table's order.

Column: v1.xml-Table_2-Unnamed_0
Genes (36): ALB APOA1 APOA2 APOA4 APOA5 APOB APOC1 APOC2 APOC3 APOC4 APOD APOE APOF APOH APOL1 APOM C3 C4A CETP CLU GC HBB HP HPR IHH LCAT LPA PCYOX1 PLTP PON1 PON3 RBP4 SAA4 SERPINA1 SERPINA4 VTN
